Source: Rummagene, which extracts columns of genes from supplementary tables. Genes are given as human symbols even where the study used another organism, and not in the table's order.

Genes (8): HSPA1A, HSPA6, PGK1, IDH1, PGM3, PDIA3, HSPA8, TALDO1
Column: mmc2.docx-8-ELISA_kit

Paper: PMC12355497
